Paper: PMC11462037
Gene lists read by software from the paper's tables and supplementary files (Rummagene). Names were converted to human gene symbols, whatever the organism studied; row order is not kept.

Column: main.nxml-Table_1-Company_Code; main.nxml-Table_4-Companies
Genes (12): BBS9, C12orf57, C2, C3, C4A, C5, C6, C7, C9, PLAC8, SUPT20H, TBL1XR1
